Paper: PMC3419980 (part 1 of 4)
Source: Rummagene, which extracts columns of genes from supplementary tables. Genes are given as human symbols even where the study used another organism, and not in the table's order.

Column: leu201249x4.xls-H3K9Ac-RUNX1ETO_peaks_2fold-All_gene_regions_overlapping_with_RUNX1-ETO_peaks_changing_histone_acetylation_more_than_2-fold_after_knock-down
Caption: Click here for additional data file
Genes (888): AAK1, ABCC1, ABCG1, ABHD17C, ABHD2, ABHD4, ABI1, ABI3, ABL1, ABR, ABRAXAS1, ACAD9, ACOT11, ACTB, ACTN1, ACVR1B, ADAM11, ADCK5, ADGRB1, ADGRF3, ADGRG5, ADORA3, ADRB2, AFF1, AGO2, AGRP, AHNAK, AIF1, AIF1L, AK5, ALAD, ALDH3B1, AMACR, AMIGO1, AMPD3, AMZ1, ANGPTL1, ANKFN1, ANLN, ANTXR2, ANXA6, AOAH, APBB1IP, APOBR, AREL1, ARGLU1, ARHGAP1, ARHGAP10, ARHGAP22, ARHGAP24, ARHGAP25, ARHGAP31, ARHGAP8, ARHGEF1, ARHGEF18, ARHGEF2, ARL5C, ARL6IP1, ARSB, ARSG, ASPRV1, ATF7IP, ATG16L1, ATG16L2, ATOH8, ATOSB, ATP23, ATP2B1, ATP2B4, ATP5MK, ATP5PD, AUH, AZIN1, B3GNT2, B4GALT1, BARX2, BBS2, BCKDHA, BCL2, BCO2, BCR, BHLHE40, BIN1, BOC, BPI, BRF1, BRI3BP, C17orf58, C1GALT1C1, C2orf76, C3, C5orf34, CABLES1, CACNA1C, CALHM3, CALM1, CAMK2G, CAMSAP1, CAMTA1, CAP1, CAPG, CAPZB, CARHSP1, CASP10, CASR, CASTOR1, CATIP, CBFA2T3, CC2D1B, CCDC169, CCDC170, CCDC18, CCDC22, CCDC88A, CCDC97, CCL3L3, CCL5, CCND1, CCND2, CCNH, CCNI, CCNL1, CCPG1, CCR1, CD244, CD3E, CD55, CD58, CD79A, CD82, CD9, CDK3, CDK5RAP1, CDK6, CDK9, CDKL1, CDKN2AIP, CEACAM1, CEACAM3, CEACAM4, CEBPB, CEBPD, CENPC, CENPF, CEP192, CEP44, CEP57L1, CEP68, CFAP20DC, CFAP45, CFLAR, CHCHD1, CHD9, CHIC2, CHMP6, CHST11, CHST13, CIROZ, CITED2, CKAP2, CKAP2L, CLDN12, CLDND2, CLEC2L, CLEC4E, CLIC4, CLIP2, CLN8, CLOCK, CLRN3, CMTM7, CNIH3, CNKSR3, CNPY3, COA6, COQ2, COXFA4, CPEB2, CPNE5, CPT1A, CRACR2A, CSGALNACT2, CTCFL, CTDP1, CTSD, CTSE, CTSG, CTSH, CTTN, CUEDC1, CUX1, CXXC5, CXorf65, CYB561, CYB5D2, CYP2E1, CYP51A1, CYTH1, CYTL1, DAD1, DAGLA, DAGLB, DAP, DARS1, DAZAP2, DBI, DBNDD1, DCLRE1C, DCPS, DCTN4, DDIT4, DDX27, DEDD2, DENND3, DEPDC7, DGKD, DGKG, DGKZ, DLEU7, DLG2, DLST, DNAAF9, DNAJA2, DNAJC5B, DOCK11, DPH3, DRC10, DRC7, DSTYK, DUSP19, DUSP3, DYNC1LI1, ECT2, EDN2, EFCAB13, EFNA5, EFNB2, EGFL7, EGR3, EGR4, EIF1B, EIF4ENIF1, EIF5, ELF2, ELF4, ELN, EMID1, EPPK1, EPS8L3, ERBIN, ERC1, ERG, ERICH1, ESCO1, ESD, ESYT1, ETFRF1, ETS2, ETV6, F11R, FABP6, FAM135B, FAM193A, FAM53B, FAM76B, FAM78A, FAN1, FASLG, FBXL14, FCGR2A, FCHSD2, FCRL5, FGD2, FGR, FKBP4, FNTA, FOS, FOXL2, FOXN2, FOXN3, FOXP1, FOXP4, FPGS, FRA10AC1, FRMD8, FTH1, FUNDC2, FURIN, FUT7, GAB2, GABRG2, GABRR2, GALNT14, GALNT3, GALNTL6, GARIN4, GAS6, GAS7, GATD3, GBE1, GET1, GJD4, GLRX, GLT8D1, GLUL, GNA12, GNA15, GNG4, GNG5, GNPAT, GOLGA2, GOLIM4, GOLPH3, GPC5, GPR132, GPR135, GPRC5C, GPT2, GRAMD4, GRID1, GSAP, GSDMC, GSE1, GSN, GTF2A2, GTF2IRD1, H1-1, HAAO, HCK, HCST, HDC, HIC1, HIF1A, HIPK1, HIVEP3, HK1, HK2, HM13, HPCAL1, HSD17B10, HSH2D, HSPA4L, HTRA4, HVCN1, HYLS1, ICA1, ICE2, ID2, ID4, IER5, IGF2BP3, IGFBP7, IKZF1, IL15, IL16, IL4R, INO80C, INPP4A, INPP5A, INSM1, INVS, IRF1, IRF8, IRS2, IRS4, IRX5, ITFG1, ITGA4, ITGA6, ITM2C, ITPKB, IWS1, JADE1, JADE2, JARID2, JDP2, JMJD6, KAT6B, KBTBD6, KCNG2, KCNIP2, KCNQ1, KIAA0930, KIAA1217, KIT, KLF6, KLLN, KRABD4, KRT80, KRTCAP2, KSR1, KYNU, LAIR1, LAMTOR1, LCK, LCOR, LCP2, LCTL, LDHD, LDLRAD3, LFNG, LGALS12, LGALSL, LGSN, LHX6, LIMK1, LIPT1, LMO2, LMX1B, LNPEP, LONRF2, LRP5, LRPAP1, LRRC2, LTB4R, LTC4S, LUZP1, LYST, MACC1, MADD, MAGEF1, MAGIX, MAP2K2, MAP3K8, MAPK1, MAPK8, MARK2, MAT2A, MAT2B, MAX, MCMBP, MCPH1, MED14, MED23, MED8, MEMO1, METTL22, MFSD2A, MGARP, MGAT2, MGAT4A, MIA2, MICAL2, MIER1, MLC1, MOB1A, MPC1, MRC2, MRPL53, MRPL58, MRPS23, MSI2, MSL2, MTURN, MTX2, MXRA7, MYBPC3, MYCBP2, MYL12A, MYL12B, MYO18A, MYO1F, MYO9B, NAA25, NABP1, NAGA, NARS1, NBR1, NCF1, NCK2, NCOR2, NDRG1, NDST4, NDUFAF6, NDUFS5, NECTIN2, NEK6, NFE2, NFE2L1, NFU1, NHERF1, NIBAN3, NINJ1, NINJ2, NKD2, NKG7, NLRC5, NLRP6, NMUR1, NOTCH2, NOTUM, NPHP4, NPVF, NR1D1, NR4A3, NRP1, NRROS, NTPCR, NTSR1, NTSR2, NUCB2, NUCLEOLIN, NUDCD3, NUDT16, NUDT16L1, NUP210, NUP210L, NUP98, NXPH2, OAF, ODC1, OLIG1, OLIG2, OSM, P2RX3, P2RY6, PALD1, PARL, PARP8, PARVG, PC, PCMTD1, PCNT, PCSK6, PDCL3, PDGFC, PDP2, PDXK, PEAK3, PGM2, PHC2, PHF19, PHYKPL, PI4KA, PIGK, PIGV, PIK3AP1, PIK3C3, PIK3CD, PISD, PJA2, PLAC8, PLAU, PLCB1, PLCG2, PLCH1, PLEKHA2, PLEKHF2, PLEKHG3, PLPP3, PLXNA4, PLXND1, POC1A, POLDIP3, POU3F3, PPIAL4E, PPIF, PPM1A, PPP1R12A, PPP1R16B, PPP1R3B, PPP1R3G, PPP1R9B, PPP2R5A, PRAG1, PRAM1, PRF1, PRIMPOL, PRKCA, PRKCQ, PRKRA, PRKX, PRMT2, PRMT3, PROCA1, PROK2, PROSER2, PROX2, PRP4K, PRR35, PRR5, PRSS22, PSAP, PSMA6, PSTPIP1, PTGER4, PTGS1, PTH2R, PTK2B, PTMA, PTPN22, PTPN4, PTPRC, PTPRS, PTTG1, QKI, QTGAL, RAB31, RAB37, RAB3GAP1, RAB4A, RAC2, RAD52, RALGAPA2, RAP1GAP2, RAP2A, RARA, RASA1, RASGRP2, RASGRP3, RASL11B, RASSF2, RASSF4, RBFA, RBM43, RBPJ, RCOR1, RCSD1, REEP3, RELT, RET, RFESD, RFLNA, RFX2, RGL4, RGMA, RGS10, RGS14, RHBDF2, RHBDL3, RHEX, RHOQ, RHOU, RIN1, RMDN1, RNASE2, RNASE3, RNF125, RNF139, RNF168, RNF19A, RNF19B, RNF214, RNF24, RNF4, RNLS, ROCK1, RPH3AL, RPS24, RPS3A, RPS6KA1, RPS6KA2, RREB1, RUNX1, RUNX3, S100B, SACK1F, SAMSN1, SATB2, SAXO6, SCAMP2, SCARB1, SCFD2, SDC1, SDE2, SDR39U1, SEH1L, SELPLG, SEMA4A, SEPSECS, SETBP1, SF3A3, SFT2D1, SGO2, SH2D1A, SH3BP1, SH3BP2, SH3BP5L, SH3RF1, SH3RF3, SH3TC2, SIGLEC6, SIGLEC9, SIK1, SIPA1, SIRPA, SIRPB1, SKI, SKOR1, SLA, SLA2, SLBP, SLC14A1, SLC14A2, SLC16A6, SLC17A9, SLC19A1, SLC22A11, SLC22A12, SLC25A10, SLC25A19, SLC25A28, SLC25A43, SLC29A1, SLC35B1, SLC35F2, SLC36A1, SLC38A10, SLC38A12, SLC39A11, SLC3A2, SLC43A3, SLC45A4, SLC46A2, SLC6A9, SLC7A1, SLC7A5, SLCO4C1, SLCO5A1, SLX4IP, SMAD7, SMARCC1, SMG6, SMOX, SMPD3, SMURF2, SNAPC3, SNED1, SNTB2, SNU13, SNX3, SNX7, SOAT2, SOCS3, SOCS6, SORL1, SPATA4, SPATC1, SPIDR, SPIN1, SPNS2, SPTBN1, SS18, SSH1, SSX2IP, ST18, ST3GAL1, ST8SIA4, STIL, STING1, STK11IP, STK17B, STK32B, STN1, STOM, STT3B, STUM, STX6, STYK1, SUGCT, SUPT16H, SUSD1, SUSD2, SUSD3, SWAP70, SYCE2, SYCP2, SYNDIG1, SYNGR1, SYT2, SYTL1, TAF1B, TAGAP, TAPT1, TARBP1, TAX1BP1, TBC1D22A, TBC1D2B, TBC1D3C, TBC1D5, TBC1D7, TBCC, TBX18, TCAIM, TCP11, TDRKH, TEC, TENT4A, TESC, TET3, TFAM, TFAP2E, TFRC, TG, THEMIS2, THOC1, THUMPD3, TIAM2, TIPE2, TK2, TLE3, TLE4, TLR9, TMBIM4, TMC3, TMED1, TMED10, TMEM121B, TMEM123, TMEM160, TMEM222, TMEM260, TNFAIP3, TNFRSF1A, TNFRSF8, TNFSF10, TNFSF13, TNFSF8, TNPO1, TOGARAM2, TOP2B, TP73, TPD52L2, TPR, TPRG1, TRABD, TREM1, TRMT6, TRPM2, TSC22D3, TSN, TSNAX, TUBA1C, TUT1, TXNL1, TXNRD1, TXNRD2, UBA6, UBASH3B, UBE4B, UBP1, UBR4, UBXN6, UGP2, UHRF2, ULK4, UNCX, USP15, USP20, VAMP8, VCL, VEGFA, VPS18, VPS29, VPS37A, VPS8, VWA3B, WDFY4, WDR26, WDR38, WDR41, WDR45B, WDR70, WSB1, XCR1, XXYLT1, ZBED5, ZBTB16, ZBTB7B, ZC3H12A, ZC3H4, ZDHHC19, ZDHHC24, ZDHHC8, ZEB1, ZEB2, ZFAND2B, ZFP36L2, ZMIZ1, ZNF22, ZNF445, ZNF592, ZNF692, ZNF696, ZNF710, ZNF786, ZNF8, ZPBP

Column: leu201249x4.xls-H3K9Ac-RUNX1ETO_Expression-All_gene_regions_overlapping_with_RUNX1_ETO_peaks_genes_changing_histone_acetylation_and_show_more_than_2_fold_differential_expression
Caption: Click here for additional data file
Genes (218): ABHD4, ABR, ACOT7, ACTN1, ADGRE2, ADGRG5, AFF2, AGTPBP1, AIF1, AIF1L, AK5, ALDH3B1, ANAPC7, AOAH, ARHGAP22, ARHGAP30, ARRDC2, ATG16L2, ATP2B4, ATP8B2, BBS2, BIK, BIN1, BPI, CABLES1, CAMK2G, CAPG, CC2D1B, CCND1, CCND2, CD55, CD63, CD82, CDCP1, CEACAM4, CEBPA, CEBPD, CFLAR, CKAP2L, CLDN12, CLIP2, CPEB2, CST7, CTSD, CTSG, CTTN, CYB561, CYP2E1, CYTH4, CYTL1, DDIT4, DNTTIP2, DPEP2, DSTYK, DUSP5, DYRK1A, EFHD2, EGFL7, EHBP1, ELF4, ELMO1, EMID1, ETHE1, ETV5, F11R, FAM171A1, FGL2, FGR, FKBP4, FLNA, FSCN1, FUT7, FUT8, GLIPR2, GLRX, GNB1L, GNG2, GPRC5C, GSN, GTF2IRD1, HCK, HCST, HELZ2, HM13, HOXA1, HSH2D, HTRA4, ICAM3, IGFBP7, IL16, IL1B, INO80C, IRF1, IRF8, IRS2, ITGA6, ITM2C, JUN, KCNAB2, KIF21B, KRTCAP2, LAT2, LDLRAD3, LNPEP, LRRC8C, LTC4S, MAGEF1, MBP, MCAT, MIA2, MLC1, MMP28, MYL12A, NCF2, NDRG1, NFE2, NINJ2, NKG7, NRXN2, NUCB2, OGG1, OLIG1, PAG1, PARL, PARP8, PC, PCSK6, PDCL3, PFKP, PITPNC1, PKD1, PLPP3, PPM1M, PPP1R18, PPP1R3B, PRAM1, PRDX1, PRG2, PSTPIP1, PTGER4, PTK2B, PTPN22, PTPN6, PTPRCAP, RAB31, RASAL3, RASGRP2, RASGRP3, RASSF2, RASSF5, RBM38, RETN, RFFL, RFX2, RGL4, RGS3, RHOB, RHOU, RIN3, RNASE2, RNASE3, RNF24, RPS6KA1, S100P, SATB2, SDC1, SEH1L, SEMA4A, SGTA, SH2B3, SH3BGRL3, SHANK3, SIPA1L3, SLA, SLA2, SLBP, SLC25A19, SLC2A3, SLC39A11, SLC39A3, SLC43A3, SLC45A3, SNED1, SNX3, SPIN1, ST18, STING1, SYNJ1, SYTL1, TARP, TBC1D10C, TESC, TFIP11, TLE4, TMEM237, TNFSF10, TRAPPC9, TREX1, TRIM8, TRPM2, TSKU, TSN, TSPAN9, TTYH2, UBASH3B, USP15, VPS8, VSIG4, WDR26, WT1, XYLT1, YWHAZ, ZBED5, ZBTB16, ZFP36L1, ZFP36L2, ZMAT3, ZNF438

Column: leu201249x4.xls-POLII-RUNX1ETO_peaks_2fold-All_gene_regions_having_RUNX1_ETO_peaks_genes_where_PolII_changes_more_than_2-fold
Caption: Click here for additional data file
Genes (177): ABHD2, ABI3, ABTB2, ACAD9, ADAMTS1, ADORA2A, AFF2, AIFM2, ANGPTL1, ANKFN1, APOLD1, AQP3, ARHGEF18, ARTN, ATG16L1, ATP5MK, AUH, BAHCC1, BCL9L, BEND6, BIN3, C1GALT1C1, CAMSAP1, CAPZB, CARTPT, CBFA2T3, CBX5, CCL3L3, CCND1, CD82, CEBPA, CEBPB, CEBPD, CEBPE, CFLAR, CHMP6, CHST11, CITED4, COLGALT2, CORO1C, CSF1R, CTNNBL1, CTSG, CXCR4, DGKH, DPH3, DRC7, DUSP19, DYSF, EGFL7, EIF5, ELAVL1, ELMO1, EMID1, EPS8L3, ETV5, FBXL14, FCGR2A, FERMT3, FIGNL1, FOXL2, FXN, GABRR2, GJD4, GLRX, GNB1L, GNG2, GNG4, HCST, HEXD, HIPK1, HOXA1, HSH2D, ID4, IGFBP4, INPP4A, IRF2BP2, ITGA4, LAPTM5, LGMN, LMO2, LRFN4, LRPAP1, LTC4S, LYST, MATCAP2, MGAT4B, MIDEAS, MMP25, MTHFD1L, MXI1, MXRA7, MYB, NCF1, NFE2, NKD2, NKX6-2, NR3C1, NUDT1, NUDT16L1, NXPH3, OLIG2, OTOL1, OXR1, PHLPP1, PHOX2A, PJA2, PPP1R27, PRDM10, PSMA7, PTEN, PTGER1, PTGER4, PTPN22, PTPRC, PTPRS, QTMAN, RASA3, RASGRP2, RCSD1, RET, RFFL, RFLNB, RFX2, RGMA, RNASE2, RNF125, RNF144A, RNF166, RPL10A, RPL32, RRAGC, S100B, SEMA4A, SLC39A11, SLC39A3, SLC48A1, SLCO4C1, SLX4IP, SMOX, SNX20, SPIN1, SPTBN1, SRGN, ST3GAL1, STING1, STK10, STK17B, STYK1, SUSD1, TACC1, TARBP1, TBC1D5, THEMIS2, TLE4, TLR9, TNFRSF1A, TOP2B, TPM4, TRAP1, TSNAX, TSSK3, UHRF1, USP20, VPS35, VSIG4, VSIR, XCL2, XCR1, YY1AP1, ZBTB16, ZC3H12A, ZDHHC19, ZEB2, ZFP36L2, ZNF44, ZYX

Column: leu201249x4.xls-POLII-RUNX1ETO_expression-All_gene_regions_having_RUNX1-ETO_peaks_genes_where_PolII_changes_and_show_more_than_2_fold_differential_expression
Caption: Click here for additional data file
Genes (146): ABHD4, ACOT7, AGPAT5, AIF1, ALDH3B1, ANAPC7, AOAH, ARHGAP30, ARRDC2, ATG16L2, ATP2B4, B3GALNT1, BAG3, BBS2, CABLES1, CAMK2G, CC2D1B, CCND2, CD55, CD82, CDK5RAP3, CEBPA, CELF2, CFLAR, CISD3, CITED4, CKAP2L, CTSG, CXCR4, DDIT4, DNTTIP2, DPEP2, DSTYK, DUSP6, ELL, ELMO1, ETHE1, F11R, FSCN1, GADD45A, GFPT1, GINS3, GLRX, GNB1L, GPX1, GSN, HCST, HM13, HMGCS1, IER5L, IFNGR1, IGFBP7, IL17RA, IL1B, INO80C, IRF1, IRS2, JMJD4, JUN, JUP, KCNAB2, KRTCAP2, LAPTM5, LDLRAD3, LRRC8C, LSM14B, MAGEF1, MCAT, MIA2, MLC1, MYL12A, NDRG1, NFE2, NKG7, NUCB2, OGG1, OLIG1, PARL, PARP8, PDCL3, PFKFB3, PFKFB4, PLPP3, PPP1R18, PPP1R3B, PRDX1, PRG2, PSTPIP1, PTGER4, PTPN22, PTPN23, PTPN6, RALB, RASAL3, RASGRP2, RASGRP3, RASSF2, RASSF5, RCBTB2, RFFL, RFX2, RGS3, RHOB, RIN3, RNASE2, RNF24, SEH1L, SGTA, SH3BGRL3, SLA2, SLC20A1, SLC25A19, SLC2A1, SLC2A3, SLC39A11, SLC43A3, SMC3, SNX3, SPIN1, SRGN, STING1, STK17A, SYTL1, TCTA, TFIP11, TLE4, TMEM237, TRAP1, TRAPPC9, TRPM2, TSN, UBASH3B, UBL3, USP15, VPS13B, VPS8, WAPL, WT1, YWHAZ, ZBED5, ZBTB16, ZFP36L1, ZFP36L2, ZMAT3, ZNF438, ZNF646

Column: leu201249x4.xls-All_expression_genes_2_fold-All_differentially_expressed_genes_with_more_than_2_fold_in_at_least_one_day_set
Caption: Click here for additional data file
Genes (1264): ABCA2, ABCB1, ABHD4, ABR, ACOT7, ACP2, ACTN1, ADAM12, ADARB1, ADGRE2, ADGRG3, ADGRG5, ADIPOR1, ADM, AEN, AFF2, AFTPH, AGAP3, AGL, AGMAT, AGPAT5, AGTPBP1, AHCY, AIF1, AIF1L, AIG1, AK5, AKAP1, AKAP14, ALDH3B1, ALDH4A1, ALDH6A1, ALDOA, ALOX15, ALOX5AP, ALPK1, ALX1, ALYREF, AMY1A, ANAPC2, ANAPC7, ANGPT1, ANKLE1, ANKMY1, ANKRD12, ANKRD36B, ANKRD37, ANKRD6, ANKRD9, ANO8, ANXA1, ANXA3, ANXA5, AOAH, AP1S2, AP3M2, APOBEC3B, APOBEC3F, APOBEC3G, APP, ARC, ARFGAP1, ARG1, ARHGAP11A, ARHGAP15, ARHGAP22, ARHGAP30, ARHGAP5, ARHGEF10, ARHGEF3, ARL6IP5, ARL8B, ARL9, ARMCX3, ARPC5L, ARRDC2, ARRDC5, ASAH2, ASAP1, ASF1B, ASGR1, ASPHD2, ASRGL1, ATG16L2, ATP1B1, ATP2A2, ATP2B4, ATP5MC2, ATP6V0E1, ATP7B, ATP8B2, ATP8B4, ATRIP, ATXN1L, AVEN, AXIN1, AZI2, AZU1, B3GALNT1, B3GNT6, B4GALT2, B4GALT5, B9D2, BAALC, BAG3, BAZ1A, BBS2, BCAS4, BCL6, BCL7A, BCL7B, BCL7C, BCS1L, BET1L, BEX1, BEX2, BFAR, BHLHE40, BIK, BIN1, BIRC2, BLOC1S1, BMF, BMP2K, BNIP3, BOP1, BPHL, BPI, BRCA1, BRI3, BST1, BTBD3, BTG1, C1D, C1QBP, C5, CA2, CA8, CABLES1, CACNB3, CAMK2G, CAMP, CAPG, CAPN10, CAPN2, CAPN3, CAPRIN1, CASP2, CAT, CATSPERQ, CAVIN1, CAVIN2, CBX2, CC2D1B, CCDC102A, CCDC116, CCDC127, CCDC81, CCM2, CCN2, CCNA1, CCND1, CCND2, CCNE1, CCNQ, CCS, CD200, CD24, CD247, CD300A, CD300LF, CD302, CD33, CD34, CD37, CD4, CD52, CD53, CD55, CD63, CD68, CD69, CD79B, CD82, CD96, CD99, CDCA2, CDCA4, CDCA7, CDCP1, CDH17, CDH2, CDH26, CDK18, CDK5RAP3, CDY1B, CEACAM4, CEACAM6, CEACAM8, CEBPA, CEBPD, CEBPE, CELF1, CELF2, CELSR3, CENPA, CENPL, CENPM, CEP152, CEP41, CFAP97, CFC1B, CFD, CFLAR, CFP, CHAF1B, CHRFAM7A, CIDEA, CIP2A, CISD3, CITED4, CKAP2L, CKB, CLASP2, CLDN12, CLEC12A, CLEC2D, CLEC9A, CLIP2, CMTM3, CMTM4, CNIH4, CNNM1, COASY, COCH, COL17A1, COLQ, COMMD8, COQ6, CORO2A, CPEB2, CPNE2, CPOX, CPSF2, CRHR1, CRIP1, CRISPLD1, CSF1R, CSF3R, CSH1, CSNK1E, CSRP2, CST3, CST7, CTBP2, CTHRC1, CTNNAL1, CTNNB1, CTSA, CTSD, CTSG, CTTN, CTU1, CTXN1, CXCL17, CXCL8, CXCR4, CYB561, CYB561D1, CYB5A, CYBRD1, CYP26B1, CYP2E1, CYP2S1, CYP46A1, CYTH4, CYTL1, DACH1, DACT1, DAG1, DDIT3, DDIT4, DDN, DDX43, DEAF1, DENND5B, DEPDC5, DEPTOR, DFFA, DGCR6, DGKA, DHRS3, DHRS9, DHX30, DIP2A, DIPK1B, DIXDC1, DLL3, DMAC2L, DNA2, DNAH10, DNAH11, DNAH6, DNAJC12, DNAJC2, DNAJC4, DNAJC5, DNTTIP2, DOK4, DPEP2, DPH2, DPM3, DROSHA, DSCC1, DSTYK, DUSP5, DUSP6, DUT, DYNC2I1, DYNLT4, DYRK1A, E2F5, EAF2, ECM1, ECPAS, ECSIT, EDC3, EEF2KMT, EEIG2, EFHD2, EGFL7, EGFR, EGR1, EHBP1, EIF1AX, EIF2AK2, EIF4E, EIF4EBP2, EIF5B, ELF4, ELL, ELMO1, ELMOD3, ELOVL6, EMC6, EMID1, ENDOD1, ENO2, ENTPD1, ENTPD7, EPG5, EPHA10, EPN1, ERCC6L, ERGIC3, ERLIN1, ERN1, ERVFRD-1, ESAM, ETHE1, ETV5, EVI2B, F11R, F2R, F8A2, FABP5, FAHD1, FAM171A1, FAM178B, FAM3C, FANCA, FASTKD4, FBXO31, FBXW2, FCER1G, FCF1, FDX2, FEN1, FERMT1, FGB, FGGY, FGL2, FGR, FHIP2A, FIG4, FJX1, FKBP1A, FKBP2, FKBP4, FKBP9, FLNA, FLNB, FLOT2, FLT3, FNBP1L, FOLR3, FOXC2, FSCN1, FTMT, FUT4, FUT7, FUT8, GABARAPL1, GABPB1, GADD45A, GADD45B, GAL, GALNT18, GALNT4, GAPT, GARIN5B, GATA2, GBA1, GBF1, GCA, GCM1, GEMIN5, GFPT1, GIMAP1, GIMAP6, GINS3, GLA, GLIPR2, GLOD4, GLRX, GMEB1, GMPR2, GNB1L, GNB4, GNG2, GNPTAB, GOSR1, GPATCH4, GPER1, GPKOW, GPR160, GPR45, GPRC5C, GPSM1, GPX1, GRAMD1A, GRAMD2B, GRN, GRWD1, GSK3A, GSN, GSTO2, GTF2H2, GTF2IRD1, GTPBP3, GUCY1A1, GYG1, GYPC, H2AC6, H2BC12, H4C3, HACD1, HACD3, HAL, HAUS6, HAUS8, HCK, HCST, HDGFL3, HDHD5, HELQ, HELZ2, HERC2, HIC2, HINFP, HIPK2, HJURP, HLA-DPA1, HLA-DRA, HLA-DRB4, HM13, HMGCS1, HNMT, HNRNPA2B1, HNRNPK, HNRNPLL, HNRNPR, HOMER2, HOPX, HOXA1, HOXA6, HP, HPD, HPDL, HPSE, HRAS, HS1BP3, HS3ST3A1, HSD11B1L, HSFY2, HSH2D, HSP90AB1, HSPA1B, HSPA6, HTRA4, HYAL3, IARS1, ICAM2, ICAM3, ID1, IER5L, IFI16, IFI35, IFITM3, IFNGR1, IFT122, IGFBP4, IGFBP7, IKBIP, IKZF5, IL16, IL17RA, IL17RC, IL1B, IL6R, IMMP1L, IMPDH1, IMPG2, INA, INF2, ING5, INO80C, IPO13, IPO8, IRF1, IRF2BP2, IRF7, IRF8, IRS2, ISYNA1, ITGA6, ITGB1BP1, ITGB5, ITM2A, ITM2C, ITPR2, JAM3, JMJD4, JSRP1, JUN, JUP, KANK4, KCNAB2, KCNJ1, KCNJ4, KCNK4, KCNK6, KCNN2, KCNN4, KCNRG, KDM2B, KDM5A, KIF21B, KIF2C, KIF3C, KIF4A, KLF11, KLF2, KLHL29, KLHL33, KLHL5, KLRG2, KRCC1, KRT8, KRTAP10-10, KRTCAP2, LAMP2, LAPTM5, LAT2, LCE2A, LCN15, LCP1, LDLRAD3, LEPROT, LGALS1, LHFPL4, LILRA2, LIMA1, LIMS1, LIN28B, LITAF, LMAN2, LNPEP, LOC730098, LOX, LRCH4, LRRC8C, LRRN3, LSM12, LSM14B, LSP1, LST1, LTC4S, LTV1, LUC7L, LYAR, LYZ, MACROD1, MACROH2A1, MAEA, MAGEA2, MAGEB18, MAGEF1, MAN2B2, MAPK12, MAPK14, MARCKS, MARCKSL1, MASTL, MBD3, MBNL1, MBNL3, MBOAT7, MBP, MBTD1, MCAT, MCOLN3, MCU, MCUB, MDK, MECR, MED29, MED7, MEF2C, MESP1, METRNL, MEX3D, MFSD1, MIA2, MIF, MIIP, MLC1, MMP10, MMP19, MMP28, MORC2, MPZL1, MPZL2, MRPL3, MRPL4, MRPS12, MRPS18C, MS4A1, MS4A13, MS4A3, MS4A6A, MSRB1, MSRB3, MT1A, MT1E, MT1G, MTA1, MTA3, MTFP1, MTMR3, MTSS1, MUC13, MUC4, MUC6, MYBBP1A, MYC, MYL12A, MYL3, MYO19, NAA15, NAMPT, NANP, NAT10, NAT9, NAV1, NBL1, NCF2, NCKAP5, NCKIPSD, NCOA1, NCOA4, NDRG1, NDUFS3, NECTIN1, NEIL2, NELFA, NEURL1, NEURL1B, NEXMIF, NFE2, NFE2L3, NFIC, NFIL3, NFKBIB, NFKBIZ, NHLRC3, NIBAN2, NINJ2, NIP7, NIPSNAP1, NKG7, NMB, NME7, NOLC1, NOP16, NOP56, NPAS1, NPC2, NPEPPS, NR2E1, NRTN, NRXN2, NT5C2, NT5DC2, NT5DC3, NTHL1, NTMT1, NUCB2, NUDT15, NUMA1, NUP155, NXF3, ODF2, OGG1, OGT, OLFM4, OLIG1, ONECUT1, OR2A7, OR52E2, OSCAR, OTUB1, OTUD1, OTULINL, P2RY11, P2RY14, P3H4, PACSIN3, PADI4, PAG1, PAICS, PAK1IP1, PALM, PAM16, PANK1, PAPSS2, PAQR3, PAQR4, PAQR7, PARD6G, PARL, PARP12, PARP8, PATE3, PBK, PC, PCDH11X, PCDHA9, PCDHGA1, PCOLCE2, PCSK6, PDCD2L, PDCD4, PDCL3, PDE6H, PDLIM1, PDLIM7, PELP1, PFKFB3, PFKFB4, PFKP, PGAM1, PGAM4, PHB2, PHF1, PI15, PIAS3, PID1, PIGH, PIGW, PIK3CB, PIK3R1, PIM3, PIMREG, PIP4K2B, PIP4P2, PITPNC1, PITX2, PIWIL4, PKD1, PLA2G2D, PLCXD1, PLEKHG5, PLEKHJ1, PLIN2, PLOD2, PLPP3, PLPPR1, PLPPR3, PLXNB2, PNKD, PNPLA2, PNPLA8, PODXL, POLD2, POLE, POLR1B, POLR2H, PPAN, PPAT, PPIB, PPIC, PPM1G, PPM1M, PPP1R12B, PPP1R18, PPP1R1B, PPP1R27, PPP1R3B, PPP2R1B, PPP2R3B, PRAM1, PRB1, PRCP, PRDM8, PRDX1, PRDX2, PRDX5, PRELID2, PRELID3A, PRELP, PRG2, PRKAA1, PRKACB, PRKAR1B, PRKCD, PRKCH, PRPF40A, PRPSAP2, PRR11, PRR3, PRR7, PRRT3, PRTFDC1, PRTN3, PRY2, PSPH, PSTPIP1, PTCD2, PTDSS2, PTGER4, PTK2, PTK2B, PTP4A3, PTPN12, PTPN22, PTPN23, PTPN6, PTPRCAP, PTPRF, PTPRM, PTPRU, PUS3, PYGB, QPRT, RAB11B, RAB24, RAB27A, RAB31, RAB32, RAB5B, RABGAP1, RAD17, RAD23A, RAD54L, RADIL, RALB, RANBP1, RANBP2, RAPH1, RASA4, RASAL3, RASGRP2, RASGRP3, RASGRP4, RASSF2, RASSF5, RBBP5, RBFOX2, RBM38, RBMXL2, RCBTB2, RCC1, RENBP, RETN, REXO1, RFFL, RFLNB, RFNG, RFX2, RGL4, RGPD2, RGPD8, RGS17, RGS18, RGS3, RHBDD3, RHOB, RHOC, RHOU, RIN3, RNASE2, RNASE3, RNASEH1, RNASEH2C, RNF11, RNF126, RNF135, RNF145, RNF213, RNF216, RNF24, RO60, RPL13, RPL14, RPL29, RPL36A, RPP40, RPRM, RPS6KA1, RPTOR, RPUSD1, RRM2B, RRP12, RRP1B, RRP9, RTEL1, RTKN, RTKN2, RUFY1, RUNX1T1, S100A14, S100A8, S100A9, S100P, SACK1D, SAT1, SAT2, SATB2, SC5D, SCAMP3, SCD5, SCGB3A1, SCLY, SCN1A, SCN1B, SCO2, SCUBE1, SDC1, SDR9C7, SEC24D, SEH1L, SELENOI, SEMA4A, SEMA6B, SERPINB10, SERPINB8, SERPINE2, SESN3, SF3B1, SGTA, SH2B3, SH3BGRL, SH3BGRL3, SHANK3, SHC2, SIGMAR1, SIPA1L2, SIPA1L3, SIRT6, SKA1, SLA, SLA2, SLBP, SLC10A4, SLC12A1, SLC16A1, SLC16A10, SLC16A14, SLC16A9, SLC20A1, SLC22A9, SLC25A19, SLC25A22, SLC25A23, SLC25A26, SLC25A29, SLC25A3, SLC25A4, SLC29A4, SLC2A1, SLC2A11, SLC2A14, SLC2A3, SLC2A5, SLC30A5, SLC31A2, SLC32A1, SLC35A1, SLC35B3, SLC35G1, SLC35H1, SLC36A4, SLC38A4, SLC39A11, SLC39A14, SLC39A3, SLC40A1, SLC41A1, SLC43A3, SLC45A3, SLC67A1, SLC67A2, SLC75A1, SLC7A2, SLC9A4, SLC9B2, SLCO4A1, SMARCAD1, SMARCAL1, SMC3, SMC4, SMN2, SMYD3, SNED1, SNRNP48, SNRPD3, SNX3, SNX5, SOCS2, SORD, SOX18, SPAG5, SPIN1, SPIRE1, SPPL2B, SPRR2D, SREBF1, SRFBP1, SRGN, SRM, SRPK1, SRPX, SSBP4, SSR2, ST18, STAM2, STARD7, STAT2, STC2, STING1, STK17A, STK25, STX11, STX2, STX4, STX5, STXBP2, STXBP5, SUN1, SUV39H1, SVOPL, SYK, SYNCRIP, SYNGR3, SYNJ1, SYTL1, TAF4B, TAF6L, TANK, TARBP2, TARDBP, TARP, TBC1D10C, TBC1D9B, TBKBP1, TBL1X, TBX1, TCAF2, TCEA3, TCEANC, TCN1, TCTA, TDG, TDRD3, TDRD7, TELO2, TENT5A, TESC, TET1, TFB1M, TFB2M, TFIP11, TGFBR2, TGM3, TGS1, THAP1, THNSL1, TIGD2, TIPE1, TLCD5, TLE4, TM6SF1, TMEM144, TMEM158, TMEM170B, TMEM177, TMEM214, TMEM237, TMEM255B, TMEM45A, TMEM64, TMEM87A, TMPO, TMPRSS12, TMTC4, TNFAIP8, TNFRSF21, TNFRSF6B, TNFSF10, TNFSF13B, TOM1, TOMM40, TOP3B, TOR1AIP1, TOX, TOX3, TP53INP1, TP53INP2, TPP1, TPRG1L, TPSAB1, TPSB2, TRAF3IP3, TRAP1, TRAPPC9, TREX1, TRIM24, TRIM47, TRIM5, TRIM71, TRIM8, TRIP13, TRMT2B, TRMT5, TRPM2, TRPM3, TSKS, TSKU, TSN, TSPAN17, TSPAN32, TSPAN4, TSPAN5, TSPAN7, TSPAN9, TTC14, TTC27, TTF2, TTLL12, TTYH2, TUBA3D, TUBB2B, TUBG1, TXNDC16, TXNL4A, TYMS, TYROBP, UBA1, UBA2, UBASH3B, UBE2C, UBE2E3, UBE2L3, UBE2L6, UBE2O, UBL3, UGGT1, UGT2B11, UGT3A2, UNC119, UNG, UPK1B, USF1, USH1G, USP1, USP15, USP19, VAPA, VAT1, VGLL4, VN1R2, VPS13B, VPS8, VSIG4, VSTM1, VWCE, WAPL, WASHC2A, WDFY1, WDR18, WDR26, WDR73, WDR74, WDR89, WFDC12, WIPI1, WT1, XAGE1B, XKR9, XRCC3, XRN1, XYLT1, YES1, YPEL2, YPEL5, YRDC, YWHAZ, ZBED5, ZBTB16, ZBTB35, ZBTB47, ZBTB8A, ZBTB9, ZC3H13, ZCCHC24, ZDHHC11, ZFC3H1, ZFP36L1, ZFP36L2, ZFP91, ZMAT3, ZMIZ2, ZNF200, ZNF223, ZNF226, ZNF260, ZNF326, ZNF385D, ZNF436, ZNF438, ZNF467, ZNF492, ZNF558, ZNF579, ZNF639, ZNF646, ZNF74, ZNF75D, ZNF792, ZNF827, ZNFX1, ZP3, ZSCAN2

Column: leu201249x4.xls-All_expression_genes_RUNX1ETO-All_differentially_expressed_genes_with_more_than_2_fold_in_at_least_one_day_set_and_correlate_with_RUNX1_ETO_peaks_genes
Caption: Click here for additional data file
Genes (305): ABHD4, ABR, ACOT7, ACTN1, ADGRE2, ADGRG5, AFF2, AGPAT5, AGTPBP1, AIF1, AIF1L, AK5, ALDH3B1, ALOX15, ALOX5AP, ANAPC7, AOAH, ARHGAP22, ARHGAP30, ARHGEF3, ARRDC2, ASAH2, ASAP1, ATG16L2, ATP2B4, ATP8B2, B3GALNT1, BAG3, BBS2, BIK, BIN1, BPI, CABLES1, CAMK2G, CAMP, CAPG, CC2D1B, CCDC81, CCND1, CCND2, CCNQ, CD300A, CD34, CD55, CD63, CD82, CDCP1, CDK5RAP3, CEACAM4, CEBPA, CEBPD, CEBPE, CELF2, CFLAR, CISD3, CITED4, CKAP2L, CLDN12, CLIP2, CPEB2, CPNE2, CSF1R, CST7, CTSD, CTSG, CTTN, CXCR4, CYB561, CYP2E1, CYTH4, CYTL1, DDIT4, DIPK1B, DNTTIP2, DPEP2, DSTYK, DUSP5, DUSP6, DYRK1A, EFHD2, EGFL7, EHBP1, ELF4, ELL, ELMO1, EMID1, ETHE1, ETV5, F11R, FAM171A1, FGL2, FGR, FKBP4, FLNA, FSCN1, FUT7, FUT8, GADD45A, GFPT1, GINS3, GLIPR2, GLRX, GNB1L, GNG2, GPR160, GPRC5C, GPX1, GSN, GTF2IRD1, HCK, HCST, HELZ2, HM13, HMGCS1, HNMT, HOPX, HOXA1, HSH2D, HTRA4, ICAM3, IER5L, IFNGR1, IGFBP4, IGFBP7, IL16, IL17RA, IL1B, IL6R, INO80C, IRF1, IRF2BP2, IRF8, IRS2, ISYNA1, ITGA6, ITGB1BP1, ITM2C, JMJD4, JUN, JUP, KCNAB2, KIF21B, KRTCAP2, LAPTM5, LAT2, LCP1, LDLRAD3, LNPEP, LRRC8C, LSM14B, LST1, LTC4S, MACROH2A1, MAGEF1, MARCKSL1, MBP, MCAT, MCU, MIA2, MLC1, MMP28, MS4A3, MTSS1, MYL12A, NCF2, NDRG1, NEURL1, NFE2, NIBAN2, NINJ2, NKG7, NRXN2, NUCB2, OGG1, OLIG1, OTULINL, P2RY11, PAG1, PARL, PARP8, PC, PCSK6, PDCL3, PDE6H, PFKFB3, PFKFB4, PFKP, PIK3R1, PITPNC1, PKD1, PLPP3, PPM1M, PPP1R18, PPP1R27, PPP1R3B, PRAM1, PRDX1, PRG2, PRKCH, PSTPIP1, PTGER4, PTK2, PTK2B, PTP4A3, PTPN22, PTPN23, PTPN6, PTPRCAP, RAB24, RAB31, RALB, RASAL3, RASGRP2, RASGRP3, RASSF2, RASSF5, RBM38, RCBTB2, RETN, RFFL, RFLNB, RFX2, RGL4, RGS3, RHOB, RHOU, RIN3, RNASE2, RNASE3, RNF24, RPS6KA1, S100A8, S100P, SATB2, SDC1, SEH1L, SEMA4A, SGTA, SH2B3, SH3BGRL3, SHANK3, SIPA1L3, SLA, SLA2, SLBP, SLC20A1, SLC25A19, SLC2A1, SLC2A3, SLC31A2, SLC39A11, SLC39A3, SLC43A3, SLC45A3, SMC3, SNED1, SNX3, SPIN1, SREBF1, SRGN, ST18, STING1, STK17A, SUN1, SYNJ1, SYTL1, TANK, TARP, TBC1D10C, TCTA, TESC, TFIP11, TLE4, TMEM237, TNFSF10, TRAP1, TRAPPC9, TREX1, TRIM8, TRPM2, TSKU, TSN, TSPAN9, TTYH2, TYROBP, UBASH3B, UBL3, USP15, VPS13B, VPS8, VSIG4, WAPL, WDR26, WT1, XYLT1, YWHAZ, ZBED5, ZBTB16, ZDHHC11, ZFP36L1, ZFP36L2, ZMAT3, ZMIZ2, ZNF438, ZNF646
